Paper: PMC12188674
Gene lists read by software from the paper's tables and supplementary files (Rummagene). Names were converted to human gene symbols, whatever the organism studied; row order is not kept.

Column: 13059_2025_3647_MOESM3_ESM.csv--gene
Genes (456): NEDD4, ELOF1, CRYGC, GDI1, ETS1, SIX1, PMS1, ABLIM3, SETD2, INTS12, SCN5A, ADARB1, TIAM1, CRYBG2, MECP2, PPP1R9A, ZFP36, ZBTB20, HECTD1, CNKSR2, ZBTB24, ASZ1, KCNQ2, TRIM6, TRIM3, HRAS, SOX30, ANK3, POU6F1, PDLIM2, ZMYM6, PCBP1, MKRN1, GPR68, SMARCA4, MAEL, SHOX, CCR5, USH1C, DPH3, SOX4, PBRM1, ATXN7, SOX5, GABPA, YBX3, AHI1, HNRNPK, CCAR1, SGCB, PRRX1, TRIM71, DIDO1, SATB2, ZFC3H1, YAP1, GLIS3, TCERG1, OTX2, STXBP4, FHL1, DMTF1, BPTF, RASGRP1, VAV1, OTC, FCHSD1, PKN1, RNF113A, VAX1, STAU1, FLI1, DNAJC5, ARK2C, WWP1, HNRNPUL2, MXD1, CBS, ARX, MYB, FEZF1, PDHX, SALL1, MAPK1, CRYBA1, POU1F1, CBL, SMARCC2, POU3F4, TAX1BP1, MSX2, SMARCE1, ZFHX3, SRY, POU2F1, PYCARD, RXRA, SARNP, TRMT13, MEX3C, RCOR1, MAGI2, ITSN1, MDM2, FRMPD4, PTEN, NPHP1, KLF11, LIMS2, MAP2K5, ALX3, UBE3A, NR4A2, RUFY1, ZNF148, NR1D2, ZNF711, PRDM15, FBXO22, ZFYVE16, XRCC6, ERBB2, DLG3, TRIM28, RAF1, SOX6, ANK1, DNAJB7, CD86, MYSM1, SMURF2, LSM14A, DNAJC21, GLI3, OVOL2, SNTA1, CYP2C19, FBXO11, EPRS1, FMR1, WBP4, ERI1, PACSIN3, PAX7, BLK, F9, WWTR1, SNCA, PRPF40B, ZC3H7A, ANK2, ZNF292, TOX3, SPTAN1, PCLO, KCNQ1, PRPF40A, ASPM, TRIM49C, ZFP57, ELF5, PRDM16, H1-6, ELF3, TPMT, GTF2F2, CCNF, RNF32, POU3F3, ARAF, KANSL2, CRYGD, HMGCR, STOX1, MAP2K1, DMBX1, POU3F1, MRTFA, LDLRAP1, RAD23B, ZFHX2, PARD3B, TFG, ERG, MAP3K20, KDM2B, LDB3, FUBP3, POU4F1, PACSIN2, FLNB, LCOR, ARHGEF28, CASK, CHD5, CRYGA, LATS1, CHD3, DLG4, SOX18, ANKS6, ZMYM2, TNNC2, ZIC2, SRGAP1, EPS8, ZFP36L2, KIF16B, MAMSTR, NR3C1, ARID2, SIX3, KHSRP, PRDM5, PIN1, BAG5, PSAT1, ITSN2, ADNP, CSDE1, ERBIN, POU6F2, RERE, RAG2, CUL9, PRKN, DNAJB1, WNK1, DNAJC7, TCEANC, ACE2, HNRNPUL1, GSC, TP63, MID1, NCS1, MIB1, GLI2, VIL1, SIX6, MYOCD, SELL, STOX2, SMARCC1, RBCK1, KMT2A, SATB1, ZYX, RCOR3, POU5F1, NANOS2, HUWE1, SOX2, DNAJB11, ZNF81, UBE2I, ITCH, APP, MPDZ, HCK, KRAS, GCK, TRIM44, DNMBP, SQSTM1, ZC3H15, EGFR, TERF2, KCMF1, ALX4, BAG3, SRGAP3, SASH1, ZHX1, KDM1B, DTNA, MDM4, GRIP1, DNAJC2, ZFHX4, ABL1, FNBP4, TRIM36, BTK, MXI1, PACSIN1, SAMD9, CRYGS, RNF126, GLI1, MEX3D, ZZZ3, PPARD, AR, CHEK2, RNF7, TECR, RASA4, TPK1, PROP1, PHOX2A, ZMYM5, DVL3, TJP2, CIDEB, SOX17, ZNF408, MCM10, TDRD3, TP73, NEDD4L, ZRANB2, MAGI3, CPEB2, SH3D19, JAK1, ZMYM3, PDZRN3, CALM1, FUBP1, CKS1B, NR3C2, KDM1A, VCP, NEIL3, CUX2, SAFB2, HERC2, HMG20A, ZC3H10, PSTPIP1, RFC1, SHROOM4, GFI1, KCNE1, KDM5C, WWP2, SH3PXD2B, ASPA, ZIC3, TP53, CYP2C9, RANBP2, CD2AP, NR2F1, PAX6, BRCA1, FYN, TESMIN, PRKCD, PLCG2, EP300, RIPK2, HOXB1, SUMO1, MIS18BP1, MSH2, CRYGB, ANKS1B, YY1, FANCL, SRC, NUDT15, GAS2L1, SLTM, CRYBB1, MYO1E, HECW2, DDHD2, LCK, ZMAT3, WSB2, SOX8, DNAJB5, GRB2, NCF1, NCOR2, MAGI1, DVL1, MID2, SOX3, TADA2A, BRAF, UBTF, ESRRB, CALML4, SP7, UBXN2B, HARS1, RPL35, TRIM26, SPTA1, POU2F3, CRYBA4, PARD3, YBX2, NCF2, MTA3, LCP1, POU4F3, ASB14, BRD4, RSL24D1, MKRN2, UBQLN3, POU3F2, CBX5, HMBS, TARDBP, SALL4, SUOX, GFI1B, PRPF3, MSX1, TOE1, SMARCB1, SOX11, DBT, UFM1, CABP2, TAB3, SAFB, MTHFR, GSX2, CAPN15, FADD, CRX, PRDM8, AVIL, ITK, TCERG1L, TOP3A, TTC3, KCNQ4, ZEB1, HNRNPU, UBE2K, ADAR, NEB, CXCR4, ALX1, HESX1, UBE4B, RASA1, YBX1, GATAD2B, FHL2, DNAJC1, GYPA, CHD4, CHD7, POU2F2, POU4F2, MPP3, SIX2, BAZ2B
